Paper: PMC8647824
Gene lists read by software from the paper's tables and supplementary files (Rummagene). Names were converted to human gene symbols, whatever the organism studied; row order is not kept.

Column: supp_gr.275736.121_Supplemental_Table_S10.xlsx-Promoter_Motif_Analysis-Unnamed_1
Caption: Supplemental Material
Genes (558): ALX3, ARGFX, ARNT2, ASCL1, ATF2, ATF3, ATF4, ATF6, ATF7, ATOH7, BACH1, BACH2, BARHL1, BARHL2, BARX1, BARX2, BATF, BATF3, BCL6, BCL6B, BHLHE22, BHLHE23, BHLHE40, BHLHE41, BSX, CDX1, CDX2, CDX4, CEBPA, CEBPB, CEBPD, CEBPE, CEBPG, CENPB, CLOCK, CREB1, CREB3, CREB3L1, CREB3L4, CREM, CTCF, CTCFL, CUX1, CUX2, DBP, DLX5, DLX6, DMRT3, DMRTA2, DMRTC2, DPRX, DRGX, DUX4, DUXA, E2F1, E2F2, E2F3, E2F4, E2F6, E2F7, E2F8, EBF1, EBF3, EGR1, EGR2, EGR3, EGR4, EHF, ELF1, ELF2, ELF3, ELF4, ELF5, ELK1, ELK3, ELK4, EMX1, EMX2, EN1, EN2, EOMES, ERF, ERG, ESR1, ESR2, ESRRA, ESRRB, ESX1, ETS1, ETS2, ETV1, ETV2, ETV3, ETV4, ETV5, ETV6, EVX1, EVX2, FERD3L, FEV, FIGLA, FLI1, FOS, FOSL1, FOSL2, FOXA1, FOXA2, FOXA3, FOXB1, FOXC1, FOXC2, FOXD1, FOXD2, FOXE1, FOXF2, FOXG1, FOXH1, FOXI1, FOXK1, FOXK2, FOXL1, FOXN3, FOXO3, FOXO4, FOXO6, FOXP1, FOXP2, FOXP3, GABPA, GATA1, GATA2, GATA3, GATA4, GATA5, GATA6, GBX1, GBX2, GCM1, GCM2, GFI1, GLI2, GLI3, GLIS1, GLIS2, GLIS3, GMEB2, GRHL1, GRHL2, GSC, GSC2, GSX1, GSX2, HAND2, HES1, HES2, HES5, HES6, HES7, HESX1, HEY1, HEY2, HIC2, HIF1A, HINFP, HLF, HLTF, HMBOX1, HNF1A, HNF1B, HNF4A, HNF4G, HOXA1, HOXA10, HOXA13, HOXA2, HOXA4, HOXA5, HOXA6, HOXA7, HOXA9, HOXB13, HOXB2, HOXB3, HOXB4, HOXB5, HOXB6, HOXB7, HOXB8, HOXB9, HOXC10, HOXC11, HOXC12, HOXC13, HOXC4, HOXC8, HOXC9, HOXD10, HOXD11, HOXD12, HOXD13, HOXD3, HOXD4, HOXD8, HOXD9, HSF1, HSF2, HSF4, IKZF1, INSM1, IRF1, IRF2, IRF3, IRF4, IRF5, IRF6, IRF7, IRF8, IRF9, ISL2, ISX, JDP2, JUN, JUNB, JUND, KLF10, KLF11, KLF13, KLF14, KLF15, KLF16, KLF17, KLF2, KLF3, KLF4, KLF5, KLF6, KLF9, LBX1, LBX2, LEF1, LHX1, LHX2, LHX5, LHX6, LHX9, LIN54, LMX1A, LMX1B, MAF, MAFA, MAFF, MAFG, MAFK, MAX, MAZ, MEF2A, MEF2B, MEF2C, MEF2D, MEIS1, MEIS2, MEIS3, MEOX1, MEOX2, MGA, MITF, MIXL1, MLX, MLXIPL, MNT, MNX1, MSANTD3, MSC, MSGN1, MSX1, MSX2, MTF1, MXI1, MYB, MYBL1, MYBL2, MYC, MYCN, MYF5, MYF6, MYOD1, MYOG, MZF1, NEUROD1, NEUROD2, NEUROG1, NEUROG2, NFAT5, NFATC1, NFATC2, NFATC3, NFATC4, NFE2, NFE2L1, NFIA, NFIB, NFIC, NFIL3, NFIX, NFKB1, NFKB2, NFYA, NFYB, NFYC, NHLH1, NHLH2, NKX2-2, NKX2-3, NKX2-5, NKX2-8, NKX6-1, NKX6-2, NKX6-3, NOTO, NR1D1, NR1D2, NR1H4, NR1I2, NR1I3, NR2C1, NR2C2, NR2F1, NR2F2, NR3C1, NR3C2, NR4A1, NR4A2, NR5A1, NR6A1, NRF1, NRL, OLIG1, OLIG2, OLIG3, ONECUT1, ONECUT2, ONECUT3, OSR1, OSR2, OTX1, OTX2, OVOL1, OVOL2, PAX1, PAX3, PAX4, PAX5, PAX6, PAX7, PAX9, PBX1, PBX2, PBX3, PDX1, PHOX2A, PHOX2B, PITX1, PITX2, PITX3, PKNOX1, PKNOX2, PLAG1, PLAGL2, POU1F1, POU2F1, POU2F2, POU2F3, POU3F1, POU3F2, POU3F3, POU3F4, POU4F1, POU4F2, POU4F3, POU5F1, POU5F1B, POU6F1, POU6F2, PPARD, PPARG, PRDM1, PRDM4, PROP1, PROX1, PRRX1, PRRX2, RARA, RAX, RAX2, RBPJ, REL, RELA, RELB, REST, RFX1, RFX2, RFX3, RFX4, RFX5, RFX7, RHOXF1, RORA, RORB, RORC, RREB1, RUNX1, RUNX2, RUNX3, RXRB, RXRG, SCRT1, SCRT2, SHOX, SIX1, SIX2, SMAD3, SMAD5, SNAI1, SNAI2, SNAI3, SOHLH2, SOX10, SOX12, SOX13, SOX14, SOX15, SOX18, SOX2, SOX21, SOX4, SOX8, SOX9, SP1, SP2, SP3, SP4, SP8, SP9, SPDEF, SPI1, SPIB, SPIC, SREBF1, SREBF2, SRF, SRY, STAT1, STAT3, TBP, TBR1, TBX1, TBX15, TBX18, TBX19, TBX2, TBX20, TBX21, TBX3, TBX4, TBX5, TBX6, TBXT, TCF3, TCF4, TCF7, TCF7L1, TCF7L2, TCFL5, TEAD1, TEAD2, TEAD3, TEAD4, TEF, TFAP2A, TFAP2B, TFAP2C, TFAP2E, TFAP4, TFCP2, TFDP1, TFE3, TFEB, TFEC, TGIF1, TGIF2, TGIF2LX, TGIF2LY, THAP1, THAP11, THRB, TLX2, TP53, TP63, TP73, TWIST1, UNCX, USF1, USF2, VAX1, VAX2, VDR, VENTX, VEZF1, VSX1, VSX2, XBP1, YY1, YY2, ZBED1, ZBTB12, ZBTB14, ZBTB18, ZBTB26, ZBTB32, ZBTB33, ZBTB6, ZBTB7A, ZBTB7B, ZBTB7C, ZEB1, ZFP42, ZFP57, ZIC1, ZIC3, ZIC4, ZIC5, ZKSCAN1, ZKSCAN5, ZNF135, ZNF136, ZNF140, ZNF143, ZNF148, ZNF16, ZNF24, ZNF263, ZNF274, ZNF282, ZNF317, ZNF341, ZNF382, ZNF384, ZNF410, ZNF449, ZNF460, ZNF528, ZNF652, ZNF682, ZNF684, ZNF740, ZNF75D, ZSCAN29, ZSCAN4

Column: supp_gr.275736.121_Supplemental_Table_S7.xlsx-Human_Osteosarcoma-Unnamed_1
Caption: Supplemental Material
Genes (376): ABCA1, ABCB6, ABO, ABTB2, ACD, ACE, ACP1, ADAM12, ADAM33, ADAM8, ADAMTS1, ADAMTS14, ADCY5, ADRA1A, ADRA1D, ADRA2A, AGPAT3, AHR, AJAP1, AK5, ALDH1A3, ALKAL1, ALPL, ALX1, ALX4, ANGPTL4, AOX1, ARFGAP3, ARHGAP45, ARHGAP8, ARSD, ASAP2, ATP10A, ATP5MC2, ATP6V1C2, AXIN1, BASP1, BCR, BNC1, BRSK2, BSCL2, BTG4, C1QTNF1, CA4, CABP7, CACNG4, CADPS, CALCA, CAVIN3, CCDC62, CCNA1, CD8A, CDCP1, CDKN2A, CDKN2B, CEBPA, CFAP276, CFAP91, CHCHD10, CHN1, CILP2, CITED4, CLDN11, CLDN7, CLSTN1, CNIH2, COL14A1, COL7A1, COL9A3, COXFA4L2, CPNE7, CPT1A, CPT1C, CRABP1, CRIP1, CRYBA2, CXCL2, CXCR4, CYB561, CYP4X1, DAPK1, DCDC2, DEGS2, DES, DGKZ, DKK1, DLX2, DLX3, DLX5, DNAJC18, DOK7, DPYS, DPYSL5, DRC1, DRC5, DRD4, DSC3, DUSP23, DUSP4, DUSP6, EDNRB, EFNB2, ELAPOR1, EOMES, EPHA7, EPHX4, EPSTI1, ESAM, ESPN, ESR1, ESR2, EVX1, EYA4, FAM20A, FAM229A, FAM78A, FBP1, FBXO6, FGF19, FGF3, FGF8, FHOD3, FKBP1B, FLI1, FLT3, FOXA1, FOXB1, FOXD3, FOXG1, FOXL2, FOXL2NB, FOXQ1, GADD45G, GATA3, GBX2, GCHFR, GDF7, GDNF, GFOD1, GFRA1, GJB2, GLB1L2, GLB1L3, GLDC, GLS2, GLUL, GMPR, GNA14, GNMT, GPR150, GPR160, GPR83, GRB10, GREM1, GRIA2, GRIN2A, GRIN2C, HAAO, HDAC10, HDHD3, HERC5, HES4, HEY2, HHEX, HIC1, HIF3A, HLX, HOXC12, HOXC5, HOXD11, HOXD13, HPDL, HR, HS3ST1, HS3ST3A1, HSD11B2, HSPA2, HTR7, ICAM1, IGF2, IGF2BP1, IGFBP2, IGFBP3, IHH, INHBB, INSM2, IQGAP2, IRF4, IRF7, IRS2, IRX4, IRX5, ISYNA1, JPH1, KANK1, KANK4, KCNC4, KCNK15, KCNS3, KIF17, KISS1R, KLF4, KLK10, KLLN, LAD1, LENG9, LHX1, LHX2, LIPG, LLGL2, LPAR1, LRRC56, MAPK13, MAPK15, MARVELD3, MBP, MCOLN3, MFSD2A, MICB, MLXIPL, MME, MMP25, MT1F, MTNR1A, MX1, NAAA, NDRG4, NEFM, NES, NEUROG1, NEUROG2, NFE2L3, NIM1K, NKAIN2, NKX2-8, NPB, NR2E1, NRP2, NT5E, NTRK3, OSBPL1A, PADI2, PARD6A, PCSK9, PDGFC, PDLIM1, PFKFB3, PHLDA2, PHOX2A, PKDREJ, PLAAT3, PLEKHG6, PLPPR3, POMT1, POU2F3, POU3F2, POU4F1, PPL, PRSS23, PSEN1, PTEN, PTF1A, PTGDR, PTGER3, PTPRO, PYCARD, RAB11FIP4, RAB39A, RAC3, RASD1, RASGRF1, RASGRF2, RASL12, RASSF1, RASSF5, RBPMS, RELN, RERG, RET, RFX4, RHBDL1, RHEB, RIBC2, RNF32, RPS6KL1, RRAD, RUNDC3B, RUNX3, SARM1, SCNN1G, SECTM1, SERPINB9, SF3B6, SFRP2, SFRP5, SGPP2, SH3YL1, SKAP2, SLC13A5, SLC16A12, SLC22A3, SLC25A39, SLC27A3, SLC34A2, SLC35F3, SLC46A2, SLC6A20, SLC6A4, SLFN11, SLIT2, SLITRK5, SMC1B, SNCAIP, SNX32, SNX9, SOCS2, SORCS3, SOWAHA, SOX7, SPATA18, SPDYA, SPINT2, SPRY4, SSTR1, ST14, STAC2, STXBP6, SULF2, SUPT3H, SUSD3, SYK, SYNM, TAMALIN, TBX2, TBX20, TBXT, TCF7, TEKT2, TES, TFCP2L1, TFPI2, TGFBI, TLE4, TLX3, TM7SF2, TMEFF2, TMEM176A, TMEM176B, TMEM178A, TMEM42, TNFRSF10A, TNFRSF10D, TNFRSF11A, TOMM20L, TRH, TSPAN2, TSSK3, TTC22, TUBA8, TUBB2B, TWIST1, TYMP, UCHL1, UCN, USP2, UTF1, VAV3, VAX1, VWA1, WIF1, WNT7A, WNT7B, XKR8, ZAR1, ZFP2, ZNF491

Column: supp_gr.275736.121_Supplemental_Table_S7.xlsx-Human_Colorectal_Tumor-Unnamed_1
Caption: Supplemental Material
Genes (65): ABCB1, BCL2, CACNA1G, CALCA, CCND2, CDH13, CDKN1C, CHFR, COL1A2, CRABP1, CYP1B1, CYP27B1, DCC, DLEC1, DRD2, EBF3, EPM2AIP1, ERCC1, FHIT, GABRA2, GAD1, GATA3, GATA4, GATA5, GDNF, GSTP1, HOXA1, HOXA10, ITGA4, KL, MGMT, MLH1, MLH3, MSH6, MT1A, MT2A, MT3, MYOD1, NEUROD1, NEUROD2, NEUROG1, OPCML, PENK, PGR, PITX2, PYCARD, RARRES1, RBP1, SCGB3A1, SERPINB5, SEZ6L, SFRP1, SFRP2, SFRP4, SFRP5, SLC6A20, SOCS1, TERT, THBS1, THRB, TIMP3, TMEFF2, TNFRSF10C, TSHR, TWIST1

Column: supp_gr.275736.121_Supplemental_Table_S7.xlsx-Human_Aging-Unnamed_1
Caption: Supplemental Material
Genes (118): ABCC8, ADAM12, ADIRF, ANKRD53, B3GALT6, BMP8A, CDH1, CELF6, CILP2, COL1A2, CPLX2, DCC, DSC3, ERBB2, ERRFI1, EYA4, FBXO27, FBXO39, FEZF2, FOXD3, FOXG1, FSD1, FZD8, GALNT5, GDNF, GLRA1, GPA33, GPR62, GPR78, GPR83, HAND1, HOXA2, HOXA9, HOXC4, HOXC5, HOXC6, HOXD12, IGF1R, IGSF21, INSM2, IRS2, IRX5, ITPKA, KCNK12, KCNK9, KCTD14, LDHC, LEP, LHFPL5, LHX2, LMF1, LRATD1, LRP6, LTK, MACROD2, MAFB, MAP1B, MAP7, ME1, MOXD1, MT1G, MYO3A, MYOD1, NHLRC1, NID2, NINL, NKX6-2, NPTX2, NR2E1, NR2F2, NTM, OBP2B, PAX7, PCDHAC1, PDE10A, PLOD2, PLPPR3, PRICKLE1, PTCH2, PTGER3, PTHLH, PTPRO, RAB36, RBP1, RFX6, RGS7, RIPPLY3, ROR2, RPL31, SALL3, SCN3B, SDF4, SEL1L2, SFRP1, SHANK2, SIX6, SLC30A2, SLC5A7, SLIT2, SOX8, SPOCK1, SULT4A1, SYT9, TAFA4, TGFBI, THBS4, THRB, TINCR, TMEM121B, TP73, TSPYL5, TWIST1, ZAR1, ZFP37, ZKSCAN7, ZNF177, ZNF454, ZNF467

Column: supp_gr.275736.121_Supplemental_Table_S8_.xlsx-Hypermethylated_genes-Unnamed_1
Caption: Supplemental Material
Genes (1041): ABCG2, ABO, ABR, ACOT11, ACOT12, ACSS3, ACTA1, ACTL6B, ACTN2, ADA2, ADAM12, ADAMTS1, ADAMTS12, ADAMTS16, ADAMTS18, ADAMTS2, ADAMTS20, ADAMTS5, ADAMTSL1, ADAMTSL3, ADARB2, ADCY4, ADCY8, ADCYAP1, ADCYAP1R1, ADD2, ADGRA1, ADGRG1, ADHFE1, ADRA1A, AEBP1, AGTR1, AJAP1, AK5, AKAIN1, AKAP19, AKAP7, AKR1B1, ALDH1L1, ALK, ALKAL1, ALOX15, AMPD3, AMPH, ANGPTL2, ANK1, ANK3, ANKDD1B, ANKMY1, ANKRD30B, ANKRD53, ANKS1B, ANO5, ANXA6, AOX1, APBB2, APC, APCDD1L, AQP5, ARHGAP20, ARHGAP24, ARHGAP25, ARHGEF25, ARHGEF28, ARHGEF7, ARL9, ARMC3, ARPP21, ARRDC2, ASIC2, ASPG, ATP8A2, B3GAT1, B3GNT8, BAALC, BANF2, BARHL2, BASP1, BBC3, BCAN, BCAT1, BCL6B, BDNF, BEND5, BHLHE23, BMP3, BNC1, BOLL, BRINP2, BST1, BTBD19, BTBD3, C12orf56, C14orf39, C1QL2, C1QTNF5, C1orf54, C1orf94, C8orf34, CA10, CA3, CACNA1A, CACNA1B, CACNA1E, CACNG8, CADPS, CALN1, CAPG, CARD11, CARTPT, CASP8, CASR, CAV2, CBLN1, CBLN4, CBX5, CCDC141, CCDC169, CCDC169-SOHLH2, CCDC177, CCDC178, CCDC180, CCDC181, CCDC8, CCDC81, CCNA1, CD200, CD38, CD40, CDH12, CDH2, CDH4, CDH5, CDH7, CDKL2, CDO1, CECR2, CERS1, CFAP100, CFAP161, CFAP410, CFAP46, CFAP74, CFAP95, CFI, CFTR, CHAD, CHAT, CHL1, CHODL, CHRDL2, CHRNA4, CHST10, CHST2, CHST4, CHST8, CHST9, CIDEA, CLASP2, CLDN10, CLDN6, CLEC11A, CLEC2L, CLIC6, CLIP3, CLIP4, CLVS2, CMKLR2, CMTM2, CMTM3, CNRIP1, CNTN1, CNTN4, CNTNAP2, CNTNAP5, COL11A1, COL14A1, COL15A1, COL16A1, COL23A1, COL24A1, COL25A1, COL26A1, COL3A1, COL4A1, COL4A2, COL5A1, COL8A1, COLEC12, CORIN, COX7A1, COXFA4L3, CPAMD8, CPEB1, CPT1B, CPVL, CPXM1, CPXM2, CR1, CRHR2, CRISPLD1, CRMP1, CRTAC1, CSMD2, CTF1, CTNND2, CTXN2, CUX2, CXCL10, CXCL14, CXCL5, CYB5R3, CYBA, CYP11A1, CYP27A1, CYP7B1, CYTIP, CYTL1, CYYR1, DAAM2, DAPL1, DAW1, DBX1, DBX2, DCC, DCDC2, DCLK1, DDR2, DDX25, DEMA1, DES, DGKD, DGKI, DGKZ, DIO3, DKK2, DKK4, DLGAP2, DLK1, DLX4, DMRT1, DMRTA2, DNAH11, DNAH8, DNAJC6, DNM3, DOCK2, DOCK9, DOK5, DOK6, DPP10, DPP6, DPY19L2, DPYS, DPYSL3, DPYSL4, DRC1, DRD4, DRD5, DRGX, DSCAM, DTNA, DYDC1, DYDC2, DYNLT5, ECRG4, EDNRB, EFCC1, EFEMP1, EFNB2, EFS, EGFLAM, EID3, EIF4E3, ELAVL4, ELMO1, EMILIN3, ENPEP, ENPP2, EPHA10, EPHA5, EPHA6, EPHX3, EPSTI1, ERICH3, ESRRG, ETV4, EVC, EVC2, EVX2, EYA4, F13A1, F2RL3, FABP3, FAIM2, FAM110B, FAM162B, FAM184B, FAM43B, FAT4, FAXDC2, FBLIM1, FBLL1, FBN1, FBN2, FBXO17, FCGRT, FCMR, FER1L5, FERD3L, FEZF2, FGF12, FGF14, FGF2, FGF3, FGF5, FGFR2, FIBIN, FIGN, FJX1, FLI1, FLRT2, FLT3, FLT4, FNDC1, FOXB2, FOXC2, FOXE1, FOXG1, FOXI2, FOXI3, FREM3, FRRS1L, FSIP2, FUT9, GABBR2, GABRA1, GABRA4, GABRB1, GABRB3, GABRG3, GAD2, GALNT13, GALNT17, GALNTL6, GALR1, GALR2, GAS7, GATA2, GATA4, GATA5, GCM2, GCNT2, GDAP1L1, GDF10, GDF5, GDF6, GDNF, GFRA1, GFRA3, GHSR, GIPC2, GJD2, GLB1L3, GLRA3, GLRB, GLYATL2, GNE, GNG4, GPC6, GPM6A, GPR139, GPR149, GPR26, GPR83, GPR85, GPR88, GPX3, GPX7, GREM1, GRHL2, GRIA1, GRIA2, GRIA4, GRID2, GRIK1, GRIK2, GRIK3, GRIN2A, GRIN2C, GRM1, GRM6, GRM7, GSC2, GSG1L, GSTM1, GSTM2, GSTM5, GSTP1, GSX1, GUCY1A1, GYPC, H1-1, H2AJ, H2BC18, H2BC3, H2BC9, H3C12, H3C3, H3C6, H3C7, H3C8, H4C6, H4C9, HAAO, HAPLN3, HBM, HCN1, HDAC9, HECW1, HES5, HIC1, HIF3A, HLA-DPA1, HMGCLL1, HORMAD2, HOXA10, HOXA2, HOXA4, HOXA5, HOXA6, HOXA7, HOXA9, HOXC4, HOXC9, HOXD10, HOXD12, HOXD3, HOXD4, HOXD9, HRH2, HS3ST2, HS3ST3A1, HS3ST4, HSPB2, HSPB6, HTR1A, HTR1B, HTR2B, HTR4, HVCN1, ICAM4, IFFO1, IFI44L, IFIT3, IFNGR2, IGLON5, IGSF21, IHO1, IKZF1, INA, INSC, IQSEC1, IRAG2, IRF4, IRF8, IRX1, IRX2, IRX4, IRX6, ISLR, ITGA4, ITGA8, ITIH5, ITPRIPL1, IZUMO2, JAM3, JPH2, KAZN, KCNA1, KCNA3, KCNA6, KCNG1, KCNH2, KCNH5, KCNIP4, KCNK12, KCNK9, KCNMB2, KCNQ5, KCNS2, KHDRBS2, KIAA0930, KIAA1217, KIAA1614, KLHL1, KLK10, KLK13, KMT2C, KRABD3, KRT222, KRT7, KY, LAMA1, LAMA2, LAYN, LDAH, LDHB, LDLRAD4, LEP, LEPR, LHX3, LHX8, LIFR, LIG4, LIMCH1, LIN28B, LIN7A, LMO1, LMX1A, LMX1B, LOC728392, LONRF2, LPAR6, LRFN5, LRRC27, LRRC4C, LRRFIP1, LTC4S, LUZP2, LVRN, LXN, LY6H, LYPD5, LYPLAL1, MACROH2A1, MAGI2, MAL, MAP10, MAPK10, MARVELD1, MATK, MCHR2, MDFI, MDFIC, MDGA2, ME3, MEF2D, MEGF10, MEI1, MEIOB, MEIOC, MEIS2, METTL24, MGAT3, MGP, MICU3, MINAR1, MKX, MMD2, MMP16, MMP23B, MMP24, MOXD1, MPP4, MSC, MTMR7, MTUS1, MYBPC1, MYO15B, MYO3A, MYOD1, NALCN, NALF1, NCAM2, NCAN, NDRG2, NDRG4, NEFH, NEFL, NEFM, NELL1, NETO1, NFATC4, NFIX, NID1, NID2, NKAIN4, NKAPL, NKX2-2, NKX2-4, NKX2-6, NKX6-2, NOL3, NOVA1, NPAS4, NPBWR1, NPFFR1, NPHS2, NPTX2, NPY, NPY2R, NPY5R, NR1H3, NR2E1, NRG1, NRG3, NRIP2, NRXN1, NRXN2, NSD1, NSG1, NT5C1A, NTM, NTSR1, NUAK1, NUPR1, NWD2, NXPH2, OLIG2, OLIG3, OPRK1, OTP, OTX2, OXGR1, OXR1, P2RX2, P2RY6, PAH, PALM2AKAP2, PALM3, PAQR9, PARP15, PAX1, PAX3, PAX6, PAX7, PAX9, PCDH10, PCDH8, PCDHA10, PCDHA12, PCDHA13, PCDHA3, PCDHA7, PCDHB15, PCDHB5, PCDHGA10, PCDHGA11, PCDHGA12, PCDHGA2, PCDHGA3, PCDHGA4, PCDHGA5, PCDHGA6, PCDHGA7, PCDHGB3, PCDHGB4, PCDHGB5, PCDHGB6, PCDHGB7, PCDHGC4, PCSK1, PCSK2, PDCD1LG2, PDE10A, PDE1C, PDE4B, PDE4D, PDE8B, PDGFD, PDGFRB, PDPN, PDZRN4, PEAR1, PENK, PEX5L, PFN3, PHACTR3, PHOX2A, PHYHD1, PHYHIP, PHYHIPL, PIEZO2, PIK3R5, PLAAT5, PLCB1, PLPPR4, PLPPR5, PNMA8A, PODN, PON3, POPDC1, POU2AF3, POU3F3, POU4F1, POU4F2, PPFIA2, PPP1R16B, PPP1R3C, PPP2R2B, PPT2, PRAC1, PRDM12, PRDM14, PRDM8, PREX2, PRICKLE2, PRIMA1, PRKAR1A, PRKCB, PRLHR, PRMT8, PRRT1, PTF1A, PTGDR, PTGIS, PTH2R, PTPN5, PTPRN, PTPRN2, PTPRO, PTPRR, PTPRT, PTX3, PXDN, PYCARD, PYGO1, QRFPR, RAB11FIP4, RAB34, RAB6C, RAD51AP2, RALYL, RAPGEFL1, RARA, RARB, RARRES2, RASAL2, RASGRF1, RASL11B, RASSF1, RBFOX1, RCSD1, REC8, RELN, REM1, RERG, RESP18, RFTN2, RGS1, RGS17, RGS7BP, RHCG, RIC3, RIMS1, RIMS2, RIN2, RIPPLY2, RIPPLY3, RNF152, RPL39L, RSPO2, RSPO3, RSPO4, RUSC1, RXFP3, RYR2, SALL1, SALL2, SALL3, SATB2, SCG5, SCGB3A1, SCN2B, SCTR, SCUBE1, SDC2, SERP2, SERPINB1, SERPING1, SERTM1, SFMBT2, SFRP1, SFRP2, SGIP1, SH2D3C, SH3D19, SH3GL3, SH3YL1, SHANK2, SHC1, SHISA2, SHISA9, SHISAL2A, SHISAL2B, SIM1, SIX6, SKOR2, SLC12A5, SLC13A5, SLC15A3, SLC16A12, SLC16A5, SLC17A8, SLC18A2, SLC18A3, SLC1A6, SLC2A14, SLC2A3, SLC2A5, SLC34A2, SLC35F3, SLC35F4, SLC38A11, SLC38A4, SLC43A3, SLC49A3, SLC5A7, SLC6A1, SLC6A15, SLC6A2, SLC6A3, SLC7A14, SLC7A8, SLCO4C1, SLIT2, SLIT3, SLITRK1, SLITRK3, SLITRK5, SMIM17, SMIM43, SNAP91, SNTG2, SORCS1, SORCS3, SOSTDC1, SOX1, SOX11, SOX17, SOX21, SP8, SP9, SPAG6, SPARC, SPARCL1, SPATA32, SPDYA, SPEG, SPHKAP, SPOCK3, SPSB4, SRPK2, SRRM4, SST, SSTR4, ST6GALNAC5, ST8SIA1, ST8SIA3, ST8SIA4, ST8SIA5, STAR, STARD13, STK32B, STOX2, SULT1C4, SYN2, SYN3, SYNE1, SYT1, SYT10, SYT15, SYT6, SYT9, TAC1, TACC1, TAFA4, TAFA5, TAGLN, TAGLN2, TAL1, TBX15, TBX18, TBX20, TBX5, TBXT, TCAF1, TCERG1L, TCF24, TDRD10, TDRP, TEKTL1, TET2, TFAP2B, TFPI, TFPI2, THBD, THBS4, TIGD7, TJP2, TLX3, TM6SF1, TMEFF2, TMEM100, TMEM101, TMEM106A, TMEM108, TMEM130, TMEM132C, TMEM132D, TMEM132E, TMEM178A, TMEM196, TMEM220, TMEM229A, TMEM240, TMEM91, TMTC1, TNFRSF8, TNFSF13B, TNFSF4, TOX2, TPM4, TRH, TRHDE, TRIM17, TRIM58, TRIM61, TRIM67, TRIM71, TRIP6, TRPC4, TRPC6, TSHZ3, TTYH1, TUB, TUBA4B, TUNAR, TWIST1, TXNRD1, UCHL1, UCP2, UNC5C, UNC5D, UNCX, USP44, UTF1, VAMP5, VAV3, VAX1, VCAM1, VCAN, VEGFC, VGLL4, VIM, VIPR2, VSTM2A, VSTM2B, VSX1, VSX2, VWC2, WBP1L, WDR86, WFDC2, WFDC5, WNT16, WNT2, WT1, WTIP, WWP2, ZBTB20, ZFP42, ZFP82, ZIC1, ZIC4, ZIC5, ZIK1, ZNF106, ZNF132, ZNF135, ZNF154, ZNF177, ZNF208, ZNF229, ZNF233, ZNF300, ZNF304, ZNF311, ZNF331, ZNF334, ZNF354C, ZNF382, ZNF415, ZNF418, ZNF454, ZNF471, ZNF486, ZNF492, ZNF502, ZNF506, ZNF518B, ZNF528, ZNF529, ZNF549, ZNF560, ZNF568, ZNF569, ZNF577, ZNF578, ZNF582, ZNF606, ZNF625, ZNF626, ZNF660, ZNF662, ZNF665, ZNF667, ZNF671, ZNF677, ZNF701, ZNF726, ZNF728, ZNF729, ZNF75A, ZNF772, ZNF793, ZNF814, ZNF829, ZNF835, ZNF85, ZNF875, ZNF880, ZNF883, ZNF98, ZSCAN1, ZSCAN12, ZSCAN18, ZSCAN23, ZSCAN31, ZSWIM2

Column: supp_gr.275736.121_Supplemental_Table_S8_.xlsx-Hypomethylated_genes-Unnamed_1
Caption: Supplemental Material
Genes (324): ADAM28, ADGRE3, ADGRF1, AGR2, AIM2, AKR1C3, ANKRD22, AOAH, APOBEC1, APOBEC3A, APOBEC3A_B, APOBEC3D, ARHGAP32, ARHGEF38, ASCC1, ATP6V1G3, BATF, BCL2L14, BCL2L15, BEST3, BLNK, BPI, BPIFA3, BPIFB6, BST2, BTNL2, C10orf90, C15orf62, C3AR1, C9orf152, CABLES1, CARD6, CASP8, CCDC33, CCR6, CD14, CD1B, CD1C, CD1D, CD300LD, CD33, CD68, CDA, CEACAM1, CEP85L, CFHR5, CHRNA6, CHST4, CIMIP1, CNBD1, CNDP2, CPA4, CRIPTO, CSTA, CXCL8, CXCR1, CYP4F8, DAPL1, DAPP1, DCD, DCLK1, DEFB1, DEFB115, DEFB118, DEFB119, DEFB121, DEFB125, DEFB135, DNAH9, DNAJC5B, DZIP1L, EDARADD, EGFL7, EGFLAM, EHF, ELF1, ELF3, ENKUR, ENTPD1, ETFBKMT, FAM163B, FCAR, FCRL1, FCRL3, FCRL4, FFAR2, FN3K, FPR3, GABRA6, GAPT, GCSAM, GCSAML, GFOD1, GFRAL, GLYATL2, GNA15, GP1BB, GP2, GSDMC, GZMA, HAVCR1, HAVCR2, HBD, HDAC9, HGD, HHATL, HHLA1, HHLA2, HKDC1, HRH1, HTR3D, IFI16, IFI44, IGFL1, IGFL2, IL18, IL20RA, IL7R, ITGB6, KCNJ16, KCNMB2, KLHDC7A, KLHL14, KRT8, KRT80, KRTAP12-1, KRTAP13-4, KRTAP15-1, KRTAP21-2, KRTAP24-1, KRTAP5-4, LCE1B, LCE2B, LCE3E, LCP1, LELP1, LGALS12, LGALS2, LGALS9, LGALS9B, LGALS9C, LILRA1, LILRA2, LNX1, LRP3, LRRC31, LY96, MAB21L1, MACC1, MAP1LC3B2, MCEMP1, MMP7, MS4A8, MX2, MYCT1, MYH4, NAT8, NBEA, NCOA4, NEDD4, NEUROD6, NLRP3, NPS, NR1H4, NRG3, NT5C3A, NWD1, OC90, ODAD1, OR10A6, OR10J1, OR10K2, OR10T2, OR10X1, OR14A16, OR1C1, OR1J4, OR1L3, OR2G3, OR2L3, OR2M2, OR2M3, OR2T3, OR2T34, OR2T6, OR2W1, OR4A15, OR4C12, OR4C16, OR4C46, OR4D2, OR51A2, OR51A7, OR51B4, OR51B6, OR51F1, OR51F2, OR51G2, OR51M1, OR52L1, OR52N1, OR52N2, OR56A3, OR56A4, OR5AR1, OR5L1, OR5L2, OR5P3, OR5T1, OR6F1, OR6K3, OR6K6, OR6M1, OR6N1, OR6P1, OR8B3, OR8G5, OR8H3, OR8J3, OR8K5, OR9G9, OR9K2, OTOL1, OVCH2, OVGP1, OXR1, PAPPA2, PARVG, PATE3, PDE1A, PGLYRP4, PIPOX, PKHD1, PLEKHG7, PPFIA2, PRAME, PRDM8, PRR15L, PRTN3, PSORS1C1, PTPN6, PTPRR, PTX3, RABGAP1L, RBBP8NL, RHAG, RIMS1, RNF222, RP1, RUNX1, S100A8, SBNO2, SCGB2A1, SCOC, SERPINB5, SERPINB7, SFN, SHROOM3, SIGLEC11, SIGLEC12, SIGLEC14, SIRPB1, SIRPG, SLAMF6, SLAMF7, SLC10A5, SLC1A3, SLC30A8, SLC36A2, SLC3A1, SLCO1A2, SLPI, SORBS2, SPATA12, SPATA19, SPMIP7, SPP1, SPRED2, SPRR1A, SPRR1B, SPRR2A, SPRR2B, SPRR2D, SPRR2F, SPRR2G, SPTA1, SPX, SULF1, SULT2A1, SUN3, SUN5, SYBU, SYTL2, SYTL3, TCHHL1, TFEC, TMC6, TMEM184A, TMEM273, TMEM71, TMEM92, TMPRSS11E, TMPRSS3, TMPRSS4, TNFAIP6, TPO, TRIM15, TRIM31, TRPM2, TSLP, TYR, UMOD, UNC13C, UNKL, USP50, VAMP8, VAV3, WNK2, ZACN, ZBP1, ZC3H12D, ZNF217, ZNF385B, ZP4
